Source: Rummagene, which extracts columns of genes from supplementary tables. Genes are given as human symbols even where the study used another organism, and not in the table's order.

Genes (13): NF1, FLT1, CYP2C19, CBL, TP53, MYH9, IRX2, BRAF, PRKDC, KIT, THADA, BRCA1, ARID2
Column: Table_1.XLSX-Sheet1-Table_S1_Mutation_frequencies_of_Unclassified_Sarcoma_with_Epithelioid_Features

Paper: PMC10867128
